Gene lists read by software from the paper's tables and supplementary files (Rummagene). Names were converted to human gene symbols, whatever the organism studied; row order is not kept.

Genes (13): IRF2BP1, PPM1N, CRISPLD1, HNF4G, PDX1, SYNRG, RELB, DMPK, SGK2, YWHAB, SPPL3, SERINC3, IFT52
Column: v1.xml-Table_2-Unnamed_6

Paper: PMC13005432
